Paper: PMC8744330 (part 1 of 3)
Source: Rummagene, which extracts columns of genes from supplementary tables. Genes are given as human symbols even where the study used another organism, and not in the table's order.

Column: 13024_2021_507_MOESM2_ESM.xlsx-Table_S2-Supplementary_Table_2_The_k-means_clusters_of_SnGs
Caption: we developed a network biology based framework to integrate bulk and scRNA-seq data (Fig. **1**)  Additional file 2: Table S1. The SnG-enriched modules in 50 human tissues. Table S2. The k-means clusters of SnGs. Table S3. The k-means clusters of SnG-enriched modules. Table S4. The conserved 3-layer neighborhood of CDKN1A in the co-expression networks. Table S5. The conserved 3-layer neighborhood of TP53 in the co-expression networks. Table S6. The aggregated network of SnG-enriched modules. Table S7. The SASP factors from the aggregated network and their regulations by senescence and CDKN1A. Table S8. The cell types enriched (FDR < 0.01) for each SnG-enriched module. Table S9. The age correlation of aggregated network genes. Table S10. The modules M81 and M82 in the brain hippocampus. Table S11. Gene coexistence proportion between senescence markers and aggregated network genes in single brain cells. Table S12. The module M6 in the testis. Table S13. Gene coexistence proportion between senescence markers and aggregated network genes in single testis cells. Table S14. The Cell communications between pancreas ductal cells and other cell types
Genes (225): AAK1, ABI3, ACLY, AGT, AKR1B1, AKT1, ALOX15B, AR, ARPC1B, ASF1A, ASPH, ATF7IP, ATM, AURKA, AXL, BAG3, BCL6, BHLHE40, BLVRA, BMI1, BRCA1, BRD7, BTG3, CAV1, CAVIN1, CBX7, CCN1, CCND1, CDK1, CDK2AP1, CDK4, CDK6, CDKN1A, CDKN1B, CDKN2AIP, CDKN2B, CEBPB, CENPA, CHEK1, CIP2A, CKB, CSNK1A1, CSNK2A1, CTNNAL1, CXCL1, DDB2, DEK, DHCR24, DHX9, DPY30, DUSP16, DUSP3, E2F1, EPHA3, ERRFI1, ETS1, ETS2, EWSR1, EZH2, FASTK, FBXO31, FOS, FOXM1, FOXO3, FXR1, G6PD, GAPDH, GATA4, GLB1, GNG11, GRK6, HDAC1, HDAC4, HEPACAM, HIVEP1, HJURP, HK3, HMGB1, HRAS, HSPA5, HSPB2, ID1, ID4, IGFBP3, IGFBP5, IGFBP6, IL1A, ING1, ING2, IRF3, IRF5, IRF7, ITGB4, ITPK1, ITPKB, ITSN2, KCNJ12, KDM5B, LEO1, LGALS3, LIMA1, MAD2L1, MAGOH, MAGOHB, MAP2K1, MAP2K2, MAP2K3, MAP2K6, MAP2K7, MAP3K6, MAP3K7, MAP4K1, MAPK14, MAPKAPK5, MCL1, MDH1, MECP2, MOB3A, MORC3, MVK, MXD4, MYC, MYLK, NADK, NDRG1, NEK1, NEK4, NEK6, NFE2L2, NINJ1, NOTCH3, NR2E1, NTN4, NUAK1, OTX2, P3H1, PAK4, PATZ1, PBRM1, PCGF2, PDCD10, PDIK1L, PDPK1, PDZD2, PEBP1, PEX19, PIK3C2A, PIK3R5, PIM1, PKM, PLA2R1, PML, PMVK, POT1, PPM1B, PPM1D, PRKCD, PRKCH, PRMT6, PRPF19, PSMB5, PSMD14, PTTG1, RAD21, RAF1, RB1, RBX1, RNASEL, RSL1D1, RUNX1, SENP7, SERPINE1, SFN, SGK1, SIK1, SIN3B, SIRT1, SLC13A3, SMARCA4, SMARCB1, SMG1, SMURF2, SNAI1, SOCS1, SOD1, SORBS2, SOX2, SOX5, SP1, SPIN1, SPOP, SRC, SREBF1, SRSF1, STAT5B, STK32C, STK40, SUPT5H, SYK, TACC3, TBX2, TERF2, TFDP1, TGFB1I1, TLR3, TMSB4X, TNFSF13, TOP1, TP53, TRIM28, TXN, TXNIP, TYK2, UBTD1, USP1, VEGFA, VENTX, WRN, WT1, WWP1, XAF1, YAP1, ZFP36, ZMAT3, ZNF148

Column: 13024_2021_507_MOESM2_ESM.xlsx-Table_S4-Supplementary_Table_4_The_conserved_3-layer_neighborhood_of_CDKN1A_in_the_co-expression_networks
Genes (507): A4GALT, ABCE1, ABL1, ABL2, ACKR1, ACSL5, ACVR1B, ADAMTS1, ADAMTS4, ADAMTS9, ADAMTSL4, ADM, AEN, AKAP12, ANGPTL4, ANKRD37, ANXA2, APOL1, APOL4, APOL6, APOLD1, ARC, AREG, ARFGAP3, ARID5A, ARID5B, ARL5B, ARRDC3, ATF3, ATF6, ATP13A3, ATP1B3, B3GNT5, B4GALT1, B4GALT3, B4GALT5, BACE2, BAG3, BAZ1A, BCL3, BCL6, BHLHE40, BIRC3, BMP2, BRD4, BTG1, BTG2, BTG3, C11orf96, C17orf75, C1R, C1RL, C21orf58, C2CD4B, C5AR1, CA13, CASP4, CCDC71L, CCDC9, CCL2, CCN1, CCNL1, CD55, CD59, CD93, CDC42EP3, CDC42SE1, CDC7, CDK2, CDKN1A, CEBPB, CEBPD, CEMIP2, CH25H, CHD1, CHI3L1, CHIC2, CHMP1B, CHSY1, CISH, CLCF1, CLEC1A, CLEC2B, CLIC1, CMIP, CNN3, COL4A1, COL4A2, CP, CPNE8, CREM, CRISPLD2, CSF1, CSF3, CSRNP1, CWC25, CXCL1, CXCL2, CXCL8, CYTH1, DCUN1D3, DDIT4, DDX21, DDX27, DEDD, DENND3, DEPP1, DHX15, DRAM1, DTX3L, DUSP1, DUSP5, DUSP6, DYRK3, EFNA1, EGR1, EGR2, EGR3, EIF4A1, EIF4A3, EIF4EBP1, ELL, ELL2, EMP1, EPHA2, ERF, ERRFI1, ETF1, ETS2, ETV3, ETV6, EVA1C, F11R, FABP5, FAM117A, FAM20C, FAM89A, FAS, FBLIM1, FES, FNDC4, FOS, FOSB, FOSL1, FOSL2, FOXF1, FRMD8, FSTL1, FURIN, GABRE, GADD45A, GADD45B, GADD45G, GATAD2A, GBP2, GCH1, GEM, GFPT2, GGCT, GJA4, GLA, GLRX, GLUL, GNL3, GPR3, GPR4, GPRC5A, GRAMD1A, GTPBP4, H3-3B, HAPLN3, HBEGF, HELB, HES1, HEYL, HIF1A, HILPDA, HK2, HNRNPAB, HNRNPF, ICAM1, ID1, IER2, IER3, IER5, IER5L, IFFO2, IFI16, IFI30, IFITM1, IFITM2, IFITM3, IGFBP4, IL13RA1, IL15RA, IL18BP, IL18R1, IL1R1, IL32, IL33R, IL4R, IL6, IL6R, ILF2, ING1, INHBB, INPP1, INTS10, IRF1, IRF7, ISG20, ITGA5, ITPKC, ITPRIP, JOSD1, JUN, JUNB, JUND, KAT14, KCNE4, KDM6B, KIAA0040, KLF10, KLF2, KLF4, KLF6, LACTB, LARP4, LDLR, LIF, LIMK2, LITAF, LMCD1, LMNA, LMNB1, LOXL2, LPCAT3, LRG1, LRRC32, LTBR, MAFF, MAP2K3, MAP3K14, MAP3K6, MAP3K8, MAPK1IP1L, MAPKAPK2, MAT2A, MCL1, MCMBP, METRNL, MFHAS1, MIDEAS, MIDN, MIEF2, MLKL, MMP19, MOB3C, MPZL2, MSN, MT1A, MT1E, MT1G, MT1M, MT1X, MT2A, MTFP1, MTHFD1L, MTHFD2, MTHFR, MVP, MYC, MYD88, MYL12A, NAMPT, NECTIN2, NEDD9, NFIL3, NFKB2, NFKBIA, NFKBID, NFKBIZ, NNMT, NOCT, NOD1, NOLC1, NOP16, NOP58, NR4A1, NR4A2, NR4A3, NRARP, NRBF2, NRP1, NUP85, NUP98, NXN, NXT1, OSGIN1, OSMR, PDE4B, PDK1, PDLIM1, PDLIM4, PECAM1, PER1, PFKFB3, PHC2, PHF13, PHLDA1, PI15, PIGA, PIK3R3, PIM1, PIM3, PITPNB, PLA1A, PLAU, PLAUR, PLEKHG1, PLEKHG2, PLIN2, PLK3, PLP2, PLSCR1, PML, PNO1, PNP, PNRC1, POLR1H, PPARD, PPP1R15A, PPP1R18, PPP1R3B, PPRC1, PRDM1, PRICKLE3, PRMT2IP, PRMT6, PRXL2C, PTGS2, PTP4A3, PTPN1, PTPN2, PTX3, PVR, PXDC1, PXMP4, PXN, PYGL, R3HDM4, RAB20, RAB27A, RALGDS, RARA, RASD1, RASSF1, RBKS, RDH10, RELA, RELB, RELL1, RELT, RGS16, RHOB, RND1, RND3, RNF122, RNF19B, RNF4, RUNX1, S100A11, S1PR3, SAT1, SBNO2, SCML1, SDC4, SEH1L, SELE, SEMA3F, SEMA6B, SERPINA3, SERPINB1, SERPINB8, SERPINB9, SERPINE1, SERTAD1, SERTAD3, SESN2, SHC1, SHISA5, SIK1, SKIDA1, SLC11A1, SLC16A3, SLC19A2, SLC20A1, SLC25A25, SLC26A2, SLC2A3, SLC39A1, SLC39A14, SLC7A5, SLC9B2, SLCO4A1, SMIM3, SNAI1, SNRPB, SOAT1, SOCS2, SOCS3, SOD2, SOX7, SP100, SPATA2L, SPHK1, SPIDR, SPRY2, SPSB1, SPTSSA, SQOR, SRF, SRGN, SSTR2, ST3GAL1, STAT3, STC1, STC2, STK40, STOM, STX11, SUSD6, TAF4B, TAGLN2, TAMALIN, TAP1, TCIM, TEAD2, TEAD3, TEAD4, TFE3, TFRC, TGIF1, TGM2, THBD, THBS1, TICAM1, TIFA, TIMP1, TIPARP, TLCD2, TM4SF1, TMBIM1, TMEM165, TMEM70, TNFAIP1, TNFAIP3, TNFRSF10B, TNFRSF10D, TNFRSF12A, TNFRSF1A, TNFRSF1B, TNFRSF6B, TNIP2, TPST1, TRAF3IP2, TRAF4, TRIB1, TRIM22, TRIP10, TSC22D1, TUBA1C, TUBB6, UAP1, UBALD2, UBC, UCK2, UGCG, UGDH, UPP1, USP36, VASN, VASP, VEGFA, VMP1, WBP1L, WDR43, WTAP, XBP1, XRN2, YBX3, YIPF1, YTHDF1, YWHAG, ZBTB14, ZBTB21, ZC3H12A, ZDHHC9, ZFAND5, ZFP36, ZFP36L1, ZNF253, ZNF331, ZNF425, ZNF436, ZNF589, ZYX

Column: 13024_2021_507_MOESM2_ESM.xlsx-Table_S5-Supplementary_Table_5_The_conserved_3-layer_neighborhood_of_TP53_in_the_co-expression_networks
Genes (217): ABCF2, ABHD4, ADGRG1, AEN, AGTRAP, ALG3, ALKBH2, ANGPTL4, ANO6, APEX2, APOL4, APOL6, ARAF, ARHGDIA, ASAP3, ATP6V0E1, BCL6, BMPR1A, BOC, BOP1, BYSL, C1R, C4A, C4B, CALCOCO2, CASP7, CCDC86, CCT2, CCT6A, CD63, CD81, CD99, CDK4, CHI3L1, CHST3, CLIC1, CNN3, COQ8B, COTL1, CPNE8, CSF1, CYBC1, DDR1, DDX21, DDX31, DDX54, DHX30, DHX37, DPH2, EARS2, EBNA1BP2, EEF1AKMT3, EFTUD2, EIF3B, EIF4A1, EIF4EBP1, ELK3, ENTREP1, F3, FAM89A, FARSB, FAS, FERMT2, FGF2, FHL3, FTSJ1, GART, GATAD2A, GLIS2, GLIS3, GNG5, GNL2, GNL3, GPATCH4, GRWD1, GTF3C6, GTPBP4, HEATR1, HNRNPAB, HSD3B7, HSPB8, IFITM2, IFITM3, IFRD2, IGFLR1, IPO4, IRAG1, ITGB4, ITPKB, LGALS3, LIG3, LIMK2, LIMS1, LMOD1, LRIG1, LRP10, LTBR, LTV1, MAPKAPK2, MCM3, METTL1, METTL13, MOB3C, MRTO4, MSN, MT1X, MT2A, MTA2, MVP, MYBBP1A, MYD88, NAT10, NEK6, NIP7, NOL10, NOL6, NOP16, NOP2, NQO1, NUCLEOLIN, NUP188, NUP205, ORAI1, OSMR, PAICS, PDCD11, PDLIM4, PES1, PFAS, PFKFB3, PGAM5, PIEZO1, PIGW, PLCD1, PLIN2, PLIN3, PLOD2, PLSCR1, PNO1, POLR1A, POP1, PPAN, PPM1G, PPRC1, PRICKLE3, PRPF19, PTBP1, PTPN1, PTRH2, PTTG1IP, PUM3, PUS1, PXDC1, RELA, RFX4, RHOC, RRP12, RRP9, RRS1, SEC61A1, SERPINA3, SERPINB1, SERPING1, SETD6, SF3B3, SH3PXD2B, SHC1, SLC39A1, SLC44A3, SLC7A2, SLC8B1, SMARCA4, SRPRB, SSRP1, STAT3, STOM, SURF4, SURF6, TEAD3, TIMM8A, TIMP1, TINF2, TLCD2, TMBIM1, TMEM176A, TMEM176B, TNFRSF1A, TNIP2, TOMM40, TP53, TRAF3IP2, TRIM47, TSR1, TTC23, TTC38, TTF2, TULP3, TWNK, TXLNA, UCK2, UTP20, UTP4, VARS1, VASN, WASF2, WDR1, WDR4, WDR46, WDR74, WWTR1, XPO5, YBX3, ZFP36L1, ZFP36L2, ZNF395, ZNF598, ZPR1

Column: 13024_2021_507_MOESM2_ESM.xlsx-Table_S6-Supplementary_Table_6_The_aggregated_network_of_SnG-enriched_modules
Genes (1918): A2M, A4GALT, ABCB1, ABCB7, ABCC4, ABCC9, ABCG2, ABHD15, ABHD4, ABI3, ACAN, ACER2, ACKR1, ACKR3, ACOT9, ACSL5, ACTA1, ACTA2, ACTB, ACTC1, ACTG1, ACTG2, ACVR1, ACVRL1, ACY3, ADA2, ADAM28, ADAM33, ADAMTS1, ADAMTS4, ADAMTS9, ADAMTSL4, ADAP2, ADCY4, ADCY7, ADGRD1, ADGRF5, ADGRG1, ADGRL4, ADH1B, ADM, ADORA3, ADPGK, ADPRH, ADRB2, AEBP1, AEN, AFAP1L1, AGTRAP, AHCYL1, AIF1, AKAP12, AKAP13, AKNA, ALDH18A1, ALDH1L1, ALKBH2, ALOX5, ALOX5AP, ALPK1, ALPL, ALYREF, ANAPC16, ANGPT2, ANGPTL4, ANKRD37, ANKS1A, ANLN, ANO2, ANO6, ANPEP, ANXA1, ANXA2, ANXA3, AOAH, AOC3, APBB1IP, APH1A, APLNR, APOBEC3C, APOBEC3G, APOC1, APOC2, APOE, APOL1, APOL2, APOL3, APOL4, APOL6, APOLD1, AQP1, ARAP3, ARC, AREG, ARF6, ARFGAP3, ARHGAP10, ARHGAP11A, ARHGAP11B, ARHGAP18, ARHGAP25, ARHGAP27, ARHGAP29, ARHGAP30, ARHGAP31, ARHGAP4, ARHGAP45, ARHGAP9, ARHGDIB, ARHGEF15, ARID3A, ARID5A, ARID5B, ARL5B, ARPC1B, ARPC2, ARRDC3, ARRDC4, ARSG, ASAP3, ASF1B, ASPH, ASPM, ASXL1, ATAD2, ATAD5, ATF3, ATF5, ATG4A, ATOH8, ATP10A, ATP13A3, ATP6V0E1, ATP8B1, ATP8B4, ATRAID, AURKA, AURKB, AXL, B2M, B3GNT5, B4GALT1, B4GALT4, BACE2, BAIAP2L1, BAK1, BATF2, BAX, BCAM, BCL10, BCL2L13, BCL3, BCL6, BCL6B, BGN, BHLHE40, BIN2, BIRC3, BIRC5, BLM, BLMH, BLNK, BMF, BMP2, BMP6, BMPR1A, BMS1, BOC, BRCA1, BRCA2, BRD2, BRI3, BSG, BST2, BTG1, BTG2, BTG3, BTK, BTN2A2, BTN3A1, BTN3A2, BTN3A3, BTNL9, BUB1, BUB1B, C10orf105, C11orf96, C12orf75, C1QA, C1QB, C1QC, C1QTNF1, C1R, C1RL, C1S, C1orf162, C1orf54, C2, C2CD4B, C3, C3AR1, C4A, C4B, C4orf46, C5AR1, C7, CA4, CALD1, CALHM5, CALML4, CAPG, CAPN2, CAPZB, CARD10, CARD11, CARD19, CARD6, CARD9, CASP1, CASP10, CASP4, CASP6, CASP7, CASP8, CAVIN2, CCDC18, CCDC68, CCDC69, CCDC71L, CCDC80, CCDC88B, CCDC9, CCL11, CCL2, CCM2L, CCN1, CCN2, CCNA2, CCNB1, CCNB2, CCND3, CCNF, CCNJ, CCNL1, CCNT1, CCR1, CD14, CD163, CD248, CD300A, CD34, CD37, CD4, CD40, CD44, CD53, CD55, CD58, CD59, CD63, CD68, CD74, CD81, CD84, CD86, CD93, CD99, CDA, CDC14A, CDC20, CDC42SE1, CDC6, CDC7, CDCA3, CDCA4, CDCA5, CDCA7, CDCA8, CDH23, CDH5, CDK1, CDK2, CDK4, CDKN1A, CDT1, CEBPA, CEBPB, CEBPD, CEMIP, CEMIP2, CENPE, CENPF, CENPH, CENPL, CENPU, CENPW, CEP152, CEP55, CFAP418, CFAP90, CFB, CFH, CFI, CH25H, CHAF1A, CHAF1B, CHD1, CHEK1, CHEK2, CHI3L1, CHI3L2, CHMP1B, CHST3, CHST6, CHSY1, CIAO2A, CIB1, CIITA, CIP2A, CISH, CITED2, CKAP2, CKM, CKS1B, CKS2, CLDN5, CLEC14A, CLEC1A, CLEC2B, CLEC3B, CLEC7A, CLIC1, CLIC2, CLU, CMKLR1, CMPK2, CMTM3, CMTM6, CMTM7, CMTM8, CNBP, CNN1, CNN2, CNN3, CNOT12, CNOT6L, CNOT8, CNPY3, COBLL1, COL14A1, COL1A2, COL27A1, COL4A1, COL4A2, COL4A3, COL4A4, COL8A1, COL8A2, COLEC12, COLGALT1, COQ2, COQ8B, COTL1, CP, CPED1, CPM, CPT1A, CPVL, CRACDL, CREM, CRIM1, CRISPLD1, CRISPLD2, CSF1, CSF1R, CSF2RA, CSF3, CSF3R, CSRNP1, CSRP2, CTH, CTNNAL1, CTSB, CTSC, CTSL, CTSS, CTSZ, CWC25, CX3CR1, CXCL1, CXCL12, CXCL16, CXCL2, CXCL8, CXCR4, CYB5B, CYBA, CYBB, CYBC1, CYFIP1, CYP11A1, CYP1B1, CYP4F11, CYSLTR2, CYTH3, CYTH4, CYYR1, DAB2, DACT2, DAP3, DCAF12, DCN, DCUN1D3, DDAH2, DDB2, DDIT3, DDIT4, DDOST, DDR1, DDX19A, DDX21, DDX3X, DDX60, DDX60L, DEDD, DEF6, DEGS2, DENND10, DENND1C, DENND3, DEPP1, DES, DHRSX, DHX32, DHX58, DIAPH3, DIPK2B, DISP1, DKC1, DLL1, DLL4, DLST, DMD, DNAAF10, DNAAF5, DNAJB5, DNAJC1, DOCK11, DOCK2, DOCK6, DOCK8, DOK1, DOK3, DPP3, DRAM1, DSC2, DSE, DSN1, DSP, DTNA, DTX2, DTX3L, DTYMK, DUSP1, DUSP16, DUSP2, DUSP23, DUSP5, DUSP6, DUSP8, DYNLT1, DYRK3, E2F1, ECE1, ECHDC3, ECI2, ECM1, ECSCR, ECT2, EDEM2, EDN1, EDN3, EDNRA, EEF1AKMT3, EFNA1, EFNB1, EGFL7, EGR1, EGR2, EGR3, EHBP1L1, EHD2, EHD4, EIF2S3, EIF3B, EIF3M, EIF4A1, EIF4A3, EIF4EBP1, ELF4, ELK3, ELL, ELL2, ELOVL7, EMB, EMCN, EMILIN1, EMILIN2, EML3, EML4, EMP1, EMP2, EMP3, ENG, ENO1, ENPEP, ENTPD1, ENTREP1, EOGT, EOLA2, EPAS1, EPHA2, EPHB4, EPOR, EPS8, EPSTI1, ERBB2, ERF, ERG, ERGIC1, ERN1, ERO1A, ERRFI1, ESAM, ESPL1, ESYT2, ETHE1, ETS1, ETS2, ETV3, ETV5, ETV6, EVA1B, EVA1C, EVI2B, EXT1, EZH2, F11R, F13A1, F2R, F2RL3, F3, FABP5, FADS2, FADS3, FAM107A, FAM110D, FAM20C, FAM229A, FAM43A, FAM89A, FANCA, FANCD2, FANCG, FANCI, FAS, FBLIM1, FBLN5, FCER1G, FCGBP, FCGR1A, FCGR2A, FCGR3A, FCGRT, FDFT1, FEM1C, FEN1, FERMT3, FES, FGD2, FGD3, FGD5, FGF2, FGFR1, FGFRL1, FGL2, FGR, FHL2, FHL3, FHL5, FHOD1, FILIP1L, FIRRM, FKBP5, FLI1, FLNA, FLT1, FLT3LG, FLT4, FLVCR2, FMNL3, FN1, FNDC3B, FOLR2, FOS, FOSB, FOSL1, FOSL2, FOXC1, FOXF1, FOXF2, FOXM1, FOXQ1, FPR1, FRMD3, FRMD8, FRZB, FSTL1, FSTL3, FURIN, FXYD5, FYB1, FYN, FZD4, FZD6, FZD8, G6PD, GAB3, GABRE, GADD45A, GADD45B, GADD45G, GAL3ST4, GALK1, GALM, GALNT18, GALNT2, GAN, GASK1A, GATA2, GATAD2A, GBGT1, GBP1, GBP2, GBP3, GBP4, GCH1, GCLM, GEM, GFAP, GGT5, GIMAP1, GIMAP2, GIMAP4, GIMAP5, GIMAP6, GIMAP7, GIMAP8, GINS2, GIPC3, GJA4, GJA5, GJC1, GK, GLA, GLB1, GLIPR1, GLIS2, GLIS3, GLMP, GLRX, GLUL, GMFG, GMIP, GMNN, GMPR, GNA14, GNAI3, GNB2, GNB4, GNG11, GNG5, GNLY, GOLPH3, GPCPD1, GPER1, GPKOW, GPNMB, GPR183, GPR3, GPR34, GPR4, GPR85, GPRC5A, GPSM3, GPX1, GPX7, GRAMD1A, GRN, GSDMD, GTPBP1, GTPBP2, GTSE1, GYG2, GYPC, GYS1, GZF1, H1-2, H2AC6, H2AX, H2BC18, H2BC21, H2BC5, H3-3B, HACD4, HAMP, HAPLN3, HAS1, HAVCR2, HBA1, HBA2, HBB, HBD, HBEGF, HCK, HCLS1, HDAC7, HEBP2, HEG1, HELB, HELLS, HELZ2, HERC5, HERC6, HERPUD1, HES1, HES4, HEXB, HEYL, HGF, HHEX, HIC1, HIF1A, HIGD1B, HILPDA, HIPK3, HJURP, HK2, HLX, HMGB2, HMGN2, HMOX1, HOPX, HRC, HSCB, HSD17B7, HSD3B7, HSF1, HSPA12B, HSPB8, HSPG2, HYAL1, HYAL2, ICAM1, ICAM2, ID1, ID2, ID3, ID4, IER2, IER3, IER5, IER5L, IFFO2, IFI16, IFI27, IFI30, IFI35, IFI44, IFI44L, IFI6, IFIH1, IFIT1, IFIT2, IFIT3, IFIT5, IFITM1, IFITM2, IFITM3, IFNAR2, IFNGR1, IFNGR2, IFRD2, IGF2BP2, IGFBP2, IGFBP3, IGFBP4, IGFBP5, IGFBP7, IGFLR1, IGSF6, IKBIP, IKBKB, IKBKE, IKZF1, IL10RA, IL10RB, IL13RA1, IL15RA, IL16, IL17RA, IL17RB, IL18, IL18BP, IL18R1, IL1B, IL1R1, IL32, IL33R, IL3RA, IL4R, IL6, IL6R, ILF2, ILK, IMPA2, IMPDH2, ING1, INHBB, INKA1, INPP5D, INTS10, IPO4, IQGAP3, IRAG1, IRAK1, IRAK2, IRAK3, IRF1, IRF2BPL, IRF5, IRF7, IRF8, IRF9, IRS2, ISG15, ISG20, ISG20L2, ISY1, ITGA1, ITGA10, ITGA5, ITGA6, ITGAL, ITGAM, ITGAX, ITGB2, ITGB4, ITIH5, ITM2A, ITPKB, ITPKC, ITPR3, ITPRIP, ITPRIPL2, JAG1, JAK1, JAK3, JCAD, JOSD1, JUN, JUNB, JUND, KANK1, KANK3, KAT14, KCNE3, KCNE4, KCNJ8, KCNK6, KCNQ1, KCTD12, KCTD20, KDELR1, KDM6B, KIAA0040, KIF11, KIF15, KIF18B, KIF20A, KIF20B, KIF23, KIF24, KIF2C, KIFC1, KLF10, KLF11, KLF2, KLF4, KLF6, KLF9, KLHL15, KLHL25, KLHL36, KLHL41, KNL1, KNTC1, LACTB, LAIR1, LAMA2, LAMA3, LAMA5, LAMB2, LAMC1, LAMC3, LAP3, LAPTM4A, LAPTM5, LAT2, LATS2, LCA5, LCP1, LCP2, LDLR, LEF1, LEPR, LETM2, LGALS3, LGALS9, LGMN, LHFPL2, LHFPL6, LILRB1, LILRB4, LIMK2, LIMS1, LIMS2, LIPG, LMAN2, LMNA, LMNB1, LMNB2, LMO2, LMOD1, LONRF1, LOX, LOXL2, LOXL3, LPAR2, LPAR5, LPAR6, LPCAT2, LPCAT3, LPIN3, LPL, LPP, LPXN, LRCH1, LRIG1, LRP10, LRP8, LRRC17, LRRC32, LRRC42, LRRK1, LSP1, LSR, LST1, LTBP1, LTBR, LY75, LY86, LYL1, LYN, LYVE1, MAD2L1, MAF, MAFB, MAFF, MAML2, MAN2B1, MAOA, MAOB, MAP2K3, MAP2K6, MAP3K14, MAP3K20, MAP3K3, MAP3K6, MAP3K8, MAP4K1, MAPK1IP1L, MAPKAPK2, MARCHF3, MASTL, MAT2A, MATN3, MB, MCL1, MCM2, MCM3, MCM4, MCM5, MCM6, MDK, MECOM, MEGF6, MELK, MERTK, METRNL, METTL23, MEX3A, MFGE8, MFHAS1, MFNG, MFSD2A, MGAT1, MGP, MGST1, MGST2, MICALL2, MIDEAS, MIDN, MIS18A, MIS18BP1, MKI67, MKLN1, MKNK1, MLKL, MMP14, MMP19, MMP2, MMRN2, MNDA, MOB1A, MOB3C, MOV10, MPEG1, MPZL1, MPZL2, MR1, MRC1, MS4A14, MS4A4A, MS4A6A, MS4A7, MSN, MSR1, MSRB1, MSX1, MT1A, MT1E, MT1F, MT1G, MT1H, MT1M, MT1X, MT2A, MTA2, MTFP1, MTHFD1, MTHFD1L, MTHFD2, MUSTN1, MVP, MX1, MX2, MYADM, MYC, MYCBP, MYCT1, MYD88, MYH11, MYH7, MYH9, MYL12A, MYL12B, MYL6, MYL9, MYLK2, MYO1C, MYO1F, MYO7A, MYOF, NABP1, NAGA, NAMPT, NAV2, NBEAL2, NCAPD2, NCAPD3, NCAPG, NCAPG2, NCAPH, NCF2, NCF4, NCK2, NCKAP1L, NDC80, NECTIN2, NEDD4, NEDD9, NEK6, NEK8, NET1, NEXN, NFAM1, NFATC2, NFIL3, NFKB1, NFKB2, NFKBIA, NFKBID, NFKBIE, NFKBIZ, NHERF1, NHERF2, NIBAN1, NIBAN2, NID1, NIFK, NINJ1, NKIRAS2, NLRC5, NLRP3, NMI, NNMT, NOCT, NOD1, NONO, NOS3, NOSTRIN, NOTCH3, NOTCH4, NPC2, NPR1, NR4A1, NR4A2, NR4A3, NRARP, NRM, NRP1, NRP2, NRROS, NSMCE2, NUAK2, NUBP1, NUCB1, NUP205, NUP37, NUP98, NUPR1, NUSAP1, NXN, NXT1, OAS1, OAS2, OAS3, OCLN, ODC1, OLFML2A, OLFML3, OLR1, OMD, ORAI1, ORC3, OS9, OSBPL11, OSCAR, OSER1, OSGIN1, OSMR, OTUD1, OTULINL, OXTR, P2RX4, P2RY12, P2RY13, P2RY14, P3H2, P4HB, PABPC4, PAG1, PALD1, PALLD, PALM2AKAP2, PALMD, PAPSS2, PAQR5, PARP10, PARP12, PARP14, PARP9, PARVG, PATL1, PCED1B, PCK1, PCK2, PCNA, PCOLCE, PDE10A, PDE3A, PDE4B, PDE4D, PDGFB, PDGFRB, PDIA5, PDK1, PDK4, PDLIM1, PDLIM4, PDPN, PEAR1, PECAM1, PER1, PERP, PFKFB3, PFN1, PGD, PGGHG, PGM2, PGM5, PHC2, PHF13, PHF19, PHF21B, PHF8, PHLDA1, PHLDB2, PI15, PIEZO1, PIGA, PIK3AP1, PIK3R3, PIK3R5, PIK3R6, PIM1, PIM3, PITPNC1, PKMYT1, PKN3, PLA1A, PLA2G4A, PLAAT4, PLAT, PLAU, PLAUR, PLB1, PLBD1, PLCB2, PLCD1, PLCD4, PLCG2, PLD2, PLD4, PLEK, PLEKHA4, PLEKHG1, PLEKHG2, PLEKHH3, PLEKHM1, PLEKHO2, PLIN2, PLK1, PLK3, PLK4, PLP2, PLPP5, PLSCR1, PLSCR4, PLTP, PLXDC1, PLXDC2, PLXNB2, PMAIP1, PML, PMPCB, PNP, PNPLA8, PNRC1, PODN, PODXL, POFUT4, POLA2, POLD1, POLD4, POLE2, POLQ, POLR1H, POLR2A, POLR2H, PPARD, PPIC, PPP1R13L, PPP1R15A, PPP1R18, PPP1R3B, PPP3CC, PPRC1, PRAM1, PRC1, PRDM1, PRELP, PRICKLE3, PRIM2, PRKAB1, PRKCH, PRKX, PRMT2IP, PRMT6, PRMT9, PROCA1, PROM1, PROS1, PRPF4, PRR11, PRR13, PRSS23, PRTG, PRX, PRXL2C, PSD4, PSMA1, PSMA3, PSMA6, PSMB8, PSMB9, PSMD6, PSME1, PSME2, PSMG2, PSRC1, PTAFR, PTBP1, PTBP3, PTGDR2, PTGS1, PTGS2, PTP4A1, PTP4A3, PTPN1, PTPN2, PTPN6, PTPN9, PTPRB, PTPRC, PTPRG, PTTG1, PTTG1IP, PUM3, PXDC1, PXN, PYCARD, PYCR1, PYGL, RAB13, RAB20, RAB27A, RAB32, RAB3IL1, RAB8A, RAC2, RACGAP1, RAD18, RAD51AP1, RALGDS, RAMP2, RAMP3, RARG, RASAL3, RASD1, RASGEF1B, RASIP1, RASL11A, RASL12, RASSF1, RB1, RBBP8, RBKS, RBL1, RBM15, RBM38, RBM47, RBMS1, RBMS2, RBPMS, RBPMS2, RCAN1, RCN3, RCSD1, RDH10, REEP4, REL, RELA, RELB, RELL1, RELT, RERGL, RFC2, RFC3, RFC4, RFC5, RFTN1, RGL1, RGL3, RGR, RGS1, RGS10, RGS16, RGS19, RGS2, RHBDF1, RHBDF2, RHOB, RHOC, RHOJ, RIGI, RILPL2, RIN3, RIPK1, RIPOR3, RIT1, RNASE6, RNASEH2A, RNASET2, RND1, RND3, RNF122, RNF135, RNF144B, RNF149, RNF152, RNF19A, RNF4, RNPEP, ROBO3, ROBO4, ROM1, RPGR, RPL22L1, RPN1, RPN2, RPS27L, RPS6KA1, RRAS, RREB1, RRM1, RRM2, RSAD2, RTCB, RUBCNL, RUNX1, RUNX2, RUNX3, RWDD2B, S100A10, S100A11, S100A16, S100A4, S100A6, S100A8, S100A9, S1PR1, S1PR3, SAMD9, SAMD9L, SAMHD1, SAMSN1, SAP30, SAP30BP, SASH3, SAT1, SBNO2, SCAMP2, SCARA3, SCARB1, SCARF1, SCIN, SCML1, SDC4, SDE2, SDSL, SEC11C, SEC13, SEC14L1, SEC14L2, SEC24D, SEC61A1, SEC61B, SELE, SELENON, SELL, SELPLG, SEMA3F, SEMA3G, SEMA4B, SEPHS2, SEPTIN9, SERPINA1, SERPINA3, SERPINB1, SERPINB6, SERPINB8, SERPINB9, SERPINE1, SERPINF1, SERPING1, SERTAD1, SERTAD3, SESN2, SFMBT2, SFXN2, SGK1, SGO2, SH2B3, SH3BP1, SH3PXD2B, SH3TC1, SHC1, SHCBP1, SHE, SHISA5, SHMT1, SHMT2, SIGLEC1, SIGLEC10, SIGLEC8, SIK1, SINHCAF, SIPA1, SIRPB2, SIX5, SLA, SLC10A3, SLC11A1, SLC15A3, SLC16A1, SLC16A3, SLC16A4, SLC16A6, SLC17A9, SLC19A2, SLC19A3, SLC1A5, SLC1A7, SLC25A19, SLC25A25, SLC25A37, SLC25A43, SLC26A2, SLC27A3, SLC29A3, SLC2A1, SLC2A3, SLC2A4, SLC2A4RG, SLC2A5, SLC30A1, SLC30A10, SLC31A1, SLC37A2, SLC38A5, SLC39A1, SLC39A14, SLC39A8, SLC3A2, SLC41A1, SLC43A3, SLC44A3, SLC46A3, SLC49A3, SLC4A11, SLC4A7, SLC50A1, SLC52A3, SLC5A6, SLC6A12, SLC6A13, SLC6A6, SLC7A1, SLC7A2, SLC7A5, SLC7A7, SLC8B1, SLCO2A1, SLCO2B1, SLCO4A1, SLFN11, SMAD1, SMAD6, SMC2, SMC4, SMIM3, SMO, SMTN, SNAI1, SNAP23, SNRPB, SNRPG, SNTB2, SOAT1, SOCS2, SOCS3, SOCS6, SOD2, SOD3, SOX17, SOX18, SOX7, SP100, SP110, SP140L, SPAAR, SPAG5, SPHK1, SPI1, SPICE1, SPIDR, SPRY2, SPRY4, SPSB1, SQOR, SRARP, SRF, SRGAP2, SRGAP2B, SRGN, SRPX, SRSF3, SRSF7, ST3GAL1, ST6GAL1, ST6GALNAC1, ST8SIA4, STAB1, STARD8, STAT1, STAT3, STAT5A, STAT5B, STAT6, STC1, STC2, STEAP3, STIL, STING1, STK10, STK17B, STK40, STMN1, STOM, STX11, STX3, STX5, STXBP2, SULT1C4, SURF4, SUSD3, SUSD6, SUV39H1, SVIL, SYDE1, SYK, SYNE2, TACC1, TACC3, TAF8, TAGLN, TAGLN2, TAL1, TAMALIN, TAP1, TAP2, TBC1D1, TBC1D2B, TBC1D4, TBC1D8, TBX18, TBX2, TBX3, TBXAS1, TCF19, TCF7L1, TCIM, TCIRG1, TCN2, TDP1, TEAD2, TEAD3, TEAD4, TEK, TENT5A, TEP1, TES, TFEC, TFPI, TFRC, TGFB1, TGFB1I1, TGFBI, TGFBR1, TGFBR2, TGFBR3, TGIF1, TGIF2, TGM2, THBD, THBS1, THEMIS2, THSD1, THSD4, TICRR, TIE1, TIFA, TIMELESS, TIMP1, TIMP3, TINAGL1, TINF2, TIPARP, TIPIN, TK1, TLCD2, TLN1, TLR2, TLR3, TLR5, TM4SF1, TM4SF18, TM9SF1, TMBIM1, TMC8, TMCO4, TMEM100, TMEM109, TMEM119, TMEM176A, TMEM176B, TMEM204, TMEM255B, TMEM35B, TMEM43, TMEM51, TMEM86A, TMEM87B, TMEM88, TMIGD3, TMOD3, TMPRSS3, TNC, TNFAIP1, TNFAIP2, TNFAIP3, TNFAIP8, TNFRSF10B, TNFRSF10D, TNFRSF12A, TNFRSF19, TNFRSF1A, TNFRSF1B, TNFRSF6B, TNFSF10, TNFSF13B, TNFSF9, TNIP1, TNIP2, TNXB, TOB1, TOP2A, TOR4A, TP53, TP53I13, TPM1, TPM2, TPM4, TPP1, TPST1, TPST2, TPX2, TRA2B, TRAF3IP2, TRAF4, TRAM2, TRAPPC2B, TREM2, TRIB1, TRIB3, TRIM14, TRIM21, TRIM22, TRIM38, TRIM47, TRIM5, TRIP10, TRIP13, TRIP6, TROAP, TRPM4, TSC22D1, TSC22D2, TSC22D3, TSEN34, TSKU, TSPAN14, TSPAN4, TSPO, TTC23, TTC38, TTF2, TTN, TUBA1C, TUBB2B, TUBB6, TULP3, TUT1, TXLNA, TXNDC11, TXNIP, TXNL4B, TXNRD1, TYMP, TYMS, TYROBP, UBA7, UBALD2, UBAP1, UBC, UBE2C, UBE2L6, UBE2T, UBTD1, UCP2, UFD1, UGCG, UHRF1, UNC93B1, UNG, UPP1, USHBP1, USP18, USP2, USP36, VAMP5, VAMP8, VANGL1, VASN, VASP, VAV1, VCAM1, VCL, VEGFA, VEGFC, VENTX, VIM, VMP1, VPS37B, VSIG4, VSIR, VWA5A, VWF, WARS1, WAS, WBP1L, WDFY4, WDHD1, WDR1, WDR62, WDR76, WEE1, WHR1, WIPI1, WRAP53, WTAP, WTIP, WWTR1, XAF1, XBP1, XRCC6, YBX3, YTHDF1, ZBTB16, ZBTB2, ZBTB21, ZBTB33, ZC3H12A, ZC3HAV1, ZC4H2, ZFAND5, ZFHX3, ZFP36, ZFP36L1, ZFP36L2, ZGRF1, ZMAT5, ZMYND15, ZNF10, ZNF180, ZNF20, ZNF217, ZNF267, ZNF331, ZNF366, ZNF367, ZNF394, ZNF395, ZNF425, ZNF436, ZNF502, ZNF548, ZNF564, ZNF672, ZNF763, ZNF844, ZNFX1, ZSWIM4, ZWILCH, ZWINT, ZYX

Column: 13024_2021_507_MOESM2_ESM.xlsx-Table_S7-Supplementary_Table_7_The_SASP_factors_from_the_aggregated_network_and_their_regulations_by_senescence_and_CDKN1A
Genes (488): A2M, ABCB1, ACTA1, ACTA2, ACTB, ACTC1, ACTG1, ACTG2, ACY3, ADA2, ADAMTS4, ADAMTS9, ADAMTSL4, ADGRG1, ADM, AEBP1, AHCYL1, ALDH1L1, ALOX5, ALPL, ALYREF, ANGPT2, ANGPTL4, ANO6, ANPEP, ANXA1, ANXA2, ANXA3, APOC1, APOC2, APOE, APOL1, APOL4, AQP1, AREG, ARF6, ARHGDIB, ARPC1B, ARPC2, ARSG, ATAD2, AXL, B2M, B4GALT1, BAIAP2L1, BAX, BCAM, BGN, BLMH, BMP2, BMP6, BSG, BST2, BTG2, C1QA, C1QB, C1QC, C1QTNF1, C1R, C1RL, C1S, C2, C3, C4A, C4B, C7, CA4, CAPG, CAPN2, CAPZB, CARD11, CCDC80, CCL11, CCL2, CCN1, CCN2, CD14, CD248, CD300A, CD37, CD40, CD44, CD53, CD55, CD58, CD59, CD63, CD74, CD81, CD86, CDK1, CEMIP2, CFB, CFH, CFI, CHEK1, CHI3L1, CHI3L2, CHMP1B, CIB1, CLEC3B, CLIC1, CLU, CMTM3, CMTM6, CMTM7, CMTM8, COBLL1, COL14A1, COL1A2, COL4A1, COL4A2, COL8A1, COTL1, CP, CPM, CPVL, CRISPLD1, CRISPLD2, CSF1, CSF3, CTH, CTSB, CTSC, CTSL, CTSS, CTSZ, CXCL1, CXCL12, CXCL16, CXCL2, CXCL8, CXCR4, CYFIP1, DCN, DDAH2, DDR1, DDX3X, DES, DOCK2, DPP3, DSC2, DSP, ECE1, ECM1, EDN1, EDN3, EFNB1, EGFL7, EHD2, EHD4, EIF2S3, EIF3B, EIF4A1, EMILIN1, EMILIN2, ENG, ENO1, ENPEP, ENTPD1, EPHB4, EPS8, F11R, F13A1, F3, FABP5, FAM20C, FAS, FBLN5, FCGBP, FCGR3A, FERMT3, FGF2, FGL2, FGR, FKBP5, FLNA, FLT1, FLT3LG, FN1, FRZB, FSTL1, FSTL3, FURIN, G6PD, GAL3ST4, GALK1, GALM, GK, GLA, GLB1, GLIPR1, GLRX, GLUL, GNA14, GNAI3, GNB2, GNB4, GNG5, GNLY, GPRC5A, GRN, GSDMD, H2AC6, H2AX, H2BC18, H2BC21, H2BC5, HAMP, HAPLN3, HBA1, HBB, HBD, HBEGF, HEBP2, HEXB, HGF, HILPDA, HMGB2, HMGN2, HMOX1, HSPG2, HYAL1, ICAM1, IFNAR2, IGFBP2, IGFBP3, IGFBP4, IGFBP5, IGFBP7, IL15RA, IL16, IL18, IL18BP, IL1B, IL32, IL4R, IL6, IL6R, IMPDH2, INHBB, IRF2BPL, ITGA1, ITGAL, ITGAM, ITGB2, ITGB4, ITM2A, LAMA2, LAMA3, LAMA5, LAMB2, LAMC1, LAP3, LAT2, LCP1, LDLR, LGALS3, LGALS9, LGMN, LILRB4, LIPG, LMAN2, LOX, LOXL2, LOXL3, LPL, LRRC17, LSP1, LSR, LTBP1, LY75, LY86, LYN, LYVE1, MAN2B1, MAPKAPK2, MB, MERTK, METRNL, MFGE8, MFNG, MGAT1, MGP, MMP14, MMP19, MMP2, MMRN2, MNDA, MOB1A, MOV10, MSN, MSR1, MTHFD1, MTHFD2, MVP, MYH11, MYH9, MYL12A, MYL12B, MYL6, MYO1C, MYOF, NAGA, NAMPT, NCKAP1L, NECTIN2, NEDD4, NHERF1, NHERF2, NIBAN1, NIBAN2, NID1, NPC2, NRP1, NUCB1, OAS3, OMD, OSCAR, P2RX4, P4HB, PCK1, PCNA, PCOLCE, PDGFB, PECAM1, PFN1, PGD, PGM2, PI15, PLA1A, PLAT, PLAU, PLBD1, PLCD1, PLCG2, PLEKHH3, PLSCR1, PLTP, PLXDC1, PLXNB2, PNP, PODN, PODXL, PPIC, PRELP, PRKCH, PROM1, PROS1, PRSS23, PRTG, PSMA1, PSMA3, PSMA6, PSMB8, PSMB9, PSME1, PSME2, PTBP1, PTGS1, PTPN6, PTPRC, PTPRG, PTTG1IP, PYGL, RAB13, RAB27A, RAB8A, RAC2, RACGAP1, RASAL3, RFTN1, RHOB, RHOC, RHOJ, RNASE6, RNASET2, RNPEP, ROBO4, RRAS, RREB1, S100A10, S100A11, S100A16, S100A4, S100A6, S100A8, S100A9, SCAMP2, SCARB1, SCIN, SDC4, SEC13, SEC14L2, SELE, SEMA3F, SEMA3G, SEMA4B, SERPINA1, SERPINA3, SERPINB1, SERPINB6, SERPINB8, SERPINB9, SERPINE1, SERPINF1, SERPING1, SHMT1, SHMT2, SLC16A1, SLC1A5, SLC26A2, SLC2A1, SLC2A3, SLC2A4, SLC2A5, SLC37A2, SLC3A2, SLC46A3, SLC6A13, SLC7A5, SMC2, SMO, SNAP23, SOD2, SOD3, SRGN, SRSF7, ST3GAL1, STC1, STC2, STK10, STMN1, STOM, STX3, STXBP2, SYNE2, TAGLN2, TCN2, TFPI, TFRC, TGFB1, TGFBI, TGFBR3, TGM2, THBD, THBS1, THSD4, TIMP1, TIMP3, TINAGL1, TLN1, TMBIM1, TMC8, TMEM109, TNC, TNFAIP2, TNFAIP3, TNFRSF1A, TNFRSF6B, TNFSF10, TNFSF13B, TNFSF9, TNXB, TPM4, TPP1, TRIP10, TSKU, TSPO, TTC38, TTN, TUBB6, TXNRD1, UBC, VAMP5, VAMP8, VASN, VASP, VCAM1, VCL, VEGFA, VEGFC, VIM, VPS37B, VWF, WARS1, WAS, WDR1
